Paper: PMC8786364
Source: Rummagene, which extracts columns of genes from supplementary tables. Genes are given as human symbols even where the study used another organism, and not in the table's order.

Column: ijgm-15-763.nxml--Gene_Symbol
Caption: of the DEGs are shown in Figure 1A–D. As shown in Figure 1E and **Table 1**  Twenty-Four DEGs Common to the GSE38616 and GSE52130 Datasetslog2FCLCE3ECDSNLCE3DSPINK6KRT75SPRR2BWFDC12SERPINB7PI3SPRR2EIGFL2WFDC5SPRR2DS100A12KLK12NELL2KLK5ADAMDEC1IDO1CCL22FAM3BKRT4SCINAKR1C2
Genes (24): ADAMDEC1 AKR1C2 CCL22 CDSN FAM3B IDO1 IGFL2 KLK12 KLK5 KRT4 KRT75 LCE3D LCE3E NELL2 PI3 S100A12 SCIN SERPINB7 SPINK6 SPRR2B SPRR2D SPRR2E WFDC12 WFDC5
